Paper: PMC12090673
Gene lists read by software from the paper's tables and supplementary files (Rummagene). Names were converted to human gene symbols, whatever the organism studied; row order is not kept.

Column: 12885_2025_14313_MOESM1_ESM.docx-0-Patient_ID
Genes (10): CDKN2D, EXOSC1, EXOSC10, EXOSC2, EXOSC6, EXOSC8, EXOSC9, MRPL28, TCEAL1, TPPP3
